Paper: PMC9012912
Gene lists read by software from the paper's tables and supplementary files (Rummagene). Names were converted to human gene symbols, whatever the organism studied; row order is not kept.

Column: LSA-2021-01344_TableS5.docx-1-Antibody
Genes (5): FCER2, PTPRC, SPN, CD19, CR2
